Paper: PMC5005036 (part 1 of 2)
Source: Rummagene, which extracts columns of genes from supplementary tables. Genes are given as human symbols even where the study used another organism, and not in the table's order.

Column: elife-18312.nxml--Protein
Caption: hair cell somas, a rough estimate based on the amount in chick hair bundles (**Table 3**)  Identification of MYO7A-binding proteins in twist-off-purified hair bundles. The presented data, as well as technical aspects of the chick and mouse hair-bundle purification and shotgun mass spectrometry protein detection and quantitation, have been described previously (Krey et al., 2015; Shin et al., 2013; Wilmarth et al., 2015). BUN only, only found in hair bundle samples. UTR only, only found in whole utricle samples. ND, not detected.DOI: http://dx.doi.org/10.7554/eLife.18312.010MYO7AMYO6GIPC3MYO1CMYO1HANKRD24PDZD7SORBS1LMO7
Genes (9): ANKRD24 GIPC3 LMO7 MYO1C MYO1H MYO6 MYO7A PDZD7 SORBS1

Column: elife-18312-fig2-data2.xls-Data-Protein; elife-18312-fig2-data2.xls-Sorted-Protein
Caption: preparation, mclust indicated that 25 clusters were appropriate for the normalized data (Figure 2E; **Figure 2—source data 2**)  Output of the mclust analysis of the D10 purification fractions.DOI: http://dx.doi.org/10.7554/eLife.18312.008
Genes (1971): AAAS AAK1 AARS1 AARS2 ABAT ABCA10 ABCA13 ABCA2 ABCA5 ABCB6 ABCC3 ABCD3 ABCD4 ABCE1 ABHD10 ABHD11 ABHD12 ABHD12B ABHD6 ABI1 ACAA1 ACAA2 ACACA ACAD11 ACAD8 ACAD9 ACADL ACADS ACADSB ACAT1 ACBD3 ACLY ACO1 ACO2 ACOT13 ACOT7 ACOT8 ACOT9 ACOX1 ACOX2 ACOX3 ACP2 ACP6 ACSF2 ACSL1 ACSL3 ACSL4 ACSS1 ACTB ACTL6A ACTN1 ACTN4 ACTR10 ACTR1A ACTR2 ACTR3 ADAM10 ADD1 ADD3 ADGRL3 ADGRV1 ADH5 ADPGK ADRM1 AFDN AFG3L2 AGFG1 AGO3 AGPAT3 AGPAT4 AGPAT5 AGPS AGR2 AGR3 AGRN AHCY AHCYL2 AHNAK AHNAK2 AHSA1 AIF1L AIFM1 AIMP1 AK1 AK2 AKAP12 AKAP13 AKAP9 AKR1A1 AKR1B1 AKR1E2 AKR7A2 ALB ALCAM ALDH18A1 ALDH1A3 ALDH2 ALDH3A1 ALDH4A1 ALDH5A1 ALDH6A1 ALDH7A1 ALDH9A1 ALDOB ALDOC ALG2 ALG5 ALPL ALYREF AMIGO3 AMT ANK1 ANK2 ANK3 ANKFY1 ANKMY2 ANO10 ANO5 ANP32A ANP32B ANP32E ANPEP ANXA1 ANXA11 ANXA2 ANXA4 ANXA5 ANXA6 ANXA7 ANXA8 AP1G1 AP1M1 AP1S2 AP2A2 AP2B1 AP2M1 AP3B1 AP3B2 AP3D1 AP3M1 AP3M2 API5 APLP2 APMAP APOA1 APOO APOOL APP APPL2 APRT AQR ARCN1 ARF1 ARF6 ARFGEF2 ARFIP1 ARGLU1 ARHGAP26 ARHGAP5 ARHGDIA ARHGDIB ARHGEF37 ARHGEF7 ARID1A ARL1 ARL6IP5 ARL8B ARMC1 ARMC6 ARPC1A ARPC2 ARPC3 ARPC4 ARPC5 ARSA ARSL ARVCF ASAH1 ASPH ATAD1 ATAD3A ATG3 ATL1 ATL2 ATP11A ATP11B ATP12A ATP13A1 ATP1A1 ATP1B1 ATP1B3 ATP1B4 ATP2A2 ATP2B2 ATP2C1 ATP2C2 ATP5F1A ATP5F1B ATP5F1C ATP5ME ATP5MG ATP5MK ATP5PB ATP5PD ATP5PO ATP6AP1 ATP6V0A1 ATP6V0C ATP6V0D1 ATP6V1A ATP6V1B2 ATP6V1D ATP6V1E1 ATP6V1G1 ATP6V1H ATRX AUH AVIL B3GALT6 B3GLCT B4GALT4 BABAM2 BASP1 BCAP29 BCAS1 BCHE BCKDHB BCL2L13 BCLAF1 BDH1 BLMH BPNT2 BRD3 BRD4 BSG BSND BTF3L4 BUB3 BUD31 BZW1 BZW2 C1GALT1 C1GALT1C1 C1QBP C2CD5 C4BPA CA2 CA9 CACNA2D1 CAD CADM1 CADM3 CALB1 CALB2 CALD1 CALR CAMK2G CAND1 CANX CAP1 CAPN11 CAPN2 CAPN5 CAPZA1 CAPZA2 CARS1 CASK CAT CBR1 CBX3 CCAR1 CCDC47 CCDC93 CCPG1 CCT2 CCT3 CCT4 CCT5 CCT6A CCT7 CCT8 CD151 CD47 CD55 CD81 CD9 CD99 CDC42 CDC42BPA CDC50A CDC5L CDH11 CDH2 CDH3 CDH4 CDK11B CDK5 CDK5RAP2 CELSR1 CEP41 CES1 CFAP65 CFL2 CGNL1 CHAD CHCHD2 CHCHD6 CHD4 CHERP CHID1 CHMP4B CHMP5 CHP1 CHST14 CHST5 CHTOP CIAPIN1 CIRBP CISD1 CISD2 CKAP4 CKB CKMT1A CLASP2 CLCA2 CLCC1 CLCN6 CLCNKA CLDN3 CLIC4 CLINT1 CLPTM1L CLPX CLTB CLTC CNDP2 CNMD CNN3 CNOT1 CNP CNPY3 CNTN1 CNTNAP1 COCH COG3 COL12A1 COL14A1 COL15A1 COL18A1 COL1A2 COL2A1 COL4A2 COL5A1 COL6A1 COL6A2 COL6A3 COL8A2 COL9A1 COL9A2 COL9A3 COLEC12 COLGALT2 COMMD4 COMT COMTD1 COPA COPB1 COPB2 COPE COPG1 COPG2 COPS2 COPS3 COPS4 COPS5 COPS7A COQ4 COQ5 COQ6 COQ8A CORO1C CORO2B COX4I1 COX5A COX6A1 COX6C COX7A2 COX7A2L COXFA4 CPD CPM CPNE1 CPNE3 CPSF6 CPT1A CPT2 CRAT CRELD1 CRMP1 CRNKL1 CRTAP CRYM CS CSDE1 CSE1L CSGALNACT2 CSK CSNK2A1 CSRP2 CST3 CSTF1 CSTF3 CTBP1 CTDSP1 CTH CTHRC1 CTNNA1 CTNNA2 CTNNA3 CTNNB1 CTNND1 CTSB CTSD CUL1 CUL3 CYB5A CYB5B CYB5R2 CYB5R3 CYFIP1 CYP1B1 CYP20A1 CYP27A1 CYP2D6 CYP46A1 CYP51A1 DAD1 DAG1 DAP3 DARS1 DBT DCAF7 DCN DCPS DCTN1 DCTN2 DCTN3 DDAH1 DDB1 DDO DDOST DDRGK1 DDX1 DDX17 DDX19A DDX23 DDX3X DDX46 DDX6 DECR1 DEK DERL1 DHDH DHRS7 DHRS7B DHX15 DHX29 DHX30 DIABLO DKC1 DLAT DLD DLG1 DLST DMAC2L DMD DNAH12 DNAJA1 DNAJA2 DNAJA3 DNAJA4 DNAJB11 DNAJB4 DNAJC10 DNAJC11 DNAJC13 DNAJC16 DNAJC3 DNAJC5 DNAJC5B DNM1 DNM1L DNM2 DNPEP DOCK1 DOCK7 DPH2 DPM1 DPP4 DPY30 DPYSL2 DPYSL3 DR1 DRG1 DRG2 DSG2 DSP DST DSTN DTNA DUSP15 DYNC1H1 DYNC1I2 DYNC1LI1 DYNC1LI2 DYNLL1 ECHDC1 ECHDC2 ECHDC3 ECHS1 ECI1 ECI2 EDC4 EDF1 EEA1 EEF1A1 EEF1B2 EEF1D EEF2 EFHD1 EFTUD2 EGFR EHD3 EIF1AY EIF2S1 EIF2S2 EIF2S3 EIF3A EIF3B EIF3D EIF3E EIF3F EIF3H EIF3I EIF3K EIF3L EIF3M EIF4A2 EIF4A3 EIF4E EIF4G2 EIF4G3 EIF5 EIF5B EIF6 ELAVL1 ELAVL4 ELOA EMC1 EMC2 EMC3 EMC6 EMC7 EMILIN3 EML1 EML4 ENDOD1 ENDOG ENO1 ENPP6 ENTPD5 ENTPD8 EPB41L2 EPB41L3 EPB41L4B EPCAM EPHA7 EPHB2 EPHX1 EPHX2 EPRS1 EPS8L2 EPYC ERGIC1 ERH ERLEC1 ERLIN1 ERLIN2 ERMP1 ERO1B ERP29 ERP44 ESRP2 ETF1 ETFA ETFDH ETHE1 EWSR1 EXOC1 EXOC6B EXOC8 EXTL3 FAAH FAAH2 FADD FADS2 FAF2 FAHD2A FAM114A1 FAM120A FAM162A FAM171A1 FAM234B FAM3C FAP FARP1 FARSB FASN FASTKD4 FBLN1 FBLN5 FBN1 FBN3 FBXL20 FBXO44 FEN1 FERMT2 FGA FGB FGG FH FKBP10 FKBP4 FKBP7 FKBP8 FKBP9 FLII FLNB FLOT2 FMNL2 FMO3 FMR1 FN1 FOLH1 FRYL FSCN1 FSCN2 FTH1 FUBP1 FUBP3 FUNDC2 FUT8 FXR1 FXYD6 G3BP1 GAA GALC GALE GALK2 GALNT1 GALNT2 GALNT6 GAPDH GART GAS2 GBF1 GC GCAT GCDH GCLM GCN1 GDAP1 GDI2 GDPD1 GET3 GFM1 GGT5 GIPC3 GJA1 GJB2 GJB6 GLB1 GLG1 GLRX3 GLRX5 GLS GLT8D1 GLUD1 GLUL GLYR1 GMPPB GNA11 GNA13 GNAI2 GNAO1 GNAQ GNAS GNB1 GNB4 GNL1 GNPAT GOLGA2 GOLGA5 GOLIM4 GOLM2 GOLPH3 GORASP2 GOSR2 GOT1 GOT2 GPD1L GPD2 GPHRA GPI GPR107 GPS1 GPT2 GPX1 GPX2 GPX7 GRAMD1B GRB2 GRPEL1 GRSF1 GSK3B GSN GSPT1 GSTA4 GSTK1 GSTZ1 GULP1 H1-0 H1-5 H2BW2 HACD3 HACL1 HACL2 HADH HADHA HADHB HAGH HDAC1 HDGFL2 HDGFL3 HDHD3 HDLBP HEATR5A HEBP2 HECTD1 HECTD4 HEPH HEXA HHATL HIBADH HIBCH HID1 HINT1 HINT3 HIP1 HIP1R HK1 HK2 HM13 HMGB1 HMGB2 HMGB3 HMGCL HMOX2 HNMT HNRNPA0 HNRNPA1 HNRNPA2B1 HNRNPA3 HNRNPAB HNRNPD HNRNPDL HNRNPF HNRNPH3 HNRNPK HNRNPL HNRNPM HNRNPR HNRNPU HNRNPUL1 HP1BP3 HPCAL1 HRAS HSD17B10 HSD17B11 HSD17B12 HSD17B7 HSDL1 HSDL2 HSP90AA1 HSP90AB1 HSP90B1 HSPA12A HSPA4 HSPA4L HSPA5 HSPA8 HSPA9 HSPB1 HSPBP1 HSPD1 HSPE1 HSPH1 HTRA2 HYOU1 IAH1 IARS1 IARS2 IDH1 IDH2 IDH3A IDH3B IDH3G IFT122 IGF1R IGF2BP1 IGF2BP3 IGF2R IK IKBIP ILF2 ILK IMMT INA INF2 INPP5B INSR IPO5 IPO7 IPO9 IQGAP1 IQGAP2 IRF2BPL IRF6 IST1 ITFG1 ITGA11 ITGA6 ITGA8 ITGAV ITGB1 ITGB4 ITGB5 ITGB6 ITIH2 ITM2A ITPR1 ITPR3 IVD JAM3 JUP KARS1 KATNAL2 KDSR KGD4 KIAA0513 KIAA2013 KIF13B KIF21A KIF5B KIRREL1 KLC1 KPNA4 KPNB1 KRT18 KRT78 KTN1 L2HGDH LACTB LAMA1 LAMA2 LAMA5 LAMB1 LAMB2 LAMC1 LAMC3 LAMP1 LAMP2 LAMTOR1 LAMTOR2 LAMTOR3 LAP3 LARS1 LBR LDHA LDHB LDHD LECT2 LEMD2 LETM1 LGALS1 LGALS3 LIMA1 LIN7C LLGL1 LMAN1 LMAN2 LMAN2L LMF1 LMF2 LMNA LMNB1 LMNB2 LNPEP LNPK LONP1 LPCAT2 LPCAT3 LPGAT1 LRBA LRP1 LRP12 LRP2 LRPAP1 LRPPRC LRRC1 LRRC15 LRRC57 LRRC59 LRRC75A LRWD1 LSAMP LSS LTA4H LTF LUC7L3 LVRN LYPLA1 LYZ LZIC M6PR MACF1 MACROH2A1 MACROH2A2 MAGOH MAGT1 MAL2 MAN1A2 MAN2A1 MAN2A2 MANEA MANF MAP1A MAP1B MAP1S MAP2K1 MAP2K4 MAPK1 MAPK14 MAPRE1 MAPRE2 MAPT MARCKSL1 MARK3 MATN1 MATN4 MATR3 MAVS MBD3 MBOAT2 MBP MCAM MCCC1 MCCC2 MCU MDH1 MDH2 MDK MDN1 ME1 ME3 MEAK7 MESD MFAP1 MFN1 MFN2 MGLL MGRN1 MGST1 MGST3 MIA2 MIA3 MICU3 MID1 MIF MINPP1 MLEC MMEL1 MMGT1 MMP2 MMUT MOB4 MPC2 MPRIP MPST MPZ MPZL1 MRC2 MRPL1 MRPL10 MRPL13 MRPL15 MRPL19 MRPL21 MRPL22 MRPL23 MRPL37 MRPL38 MRPL39 MRPL40 MRPL41 MRPL44 MRPL46 MRPL48 MRPS14 MRPS17 MRPS22 MRPS23 MRPS27 MRPS33 MRPS34 MRPS35 MRPS7 MRPS9 MSI1 MSN MT-ATP6 MT-ATP8 MT-CO1 MT-CO2 MT-ND1 MT-ND3 MT-ND4L MT-ND5 MTA1 MTCH1 MTCH2 MTDH MTHFD1 MTOR MTPAP MTREX MTX2 MTX3 MVK MVP MYEF2 MYF6 MYH10 MYH9 MYL1 MYL12A MYL4 MYL9 MYLK MYO18A MYO1C MYO1D MYO1E MYO1H MYO5A MYO6 MYO7A MYOF NACA NANS NAP1L1 NAP1L4 NAPB NAPG NARS1 NAXD NBAS NBEA NCALD NCAM1 NCBP1 NCBP2 NCKAP1 NCLN NCOR1 NCSTN NDRG1 NDRG3 NDRG4 NDUFA10 NDUFA12 NDUFA2 NDUFA5 NDUFA7 NDUFA8 NDUFA9 NDUFAB1 NDUFB10 NDUFB3 NDUFB4 NDUFB5 NDUFB6 NDUFB8 NDUFB9 NDUFC2 NDUFS1 NDUFS2 NDUFS3 NDUFS4 NDUFS5 NDUFS6 NDUFS7 NDUFV1 NDUFV2 NEDD4L NEFM NEK7 NEXN NFASC NFIA NFS1 NGFR NHERF2 NHP2 NIBAN1 NIBAN2 NID1 NID2 NIPSNAP2 NIPSNAP3A NLRX1 NME1 NME3 NMRAL1 NMT2 NNT NOL9 NOLC1 NOMO1 NONO NOP56 NOP58 NPC1 NPEPPS NPLOC4 NPM1 NRCAM NRF1 NSF NT5C2 NT5DC2 NUCB2 NUCLEOLIN NUDT16L1 NUDT21 NUMA1 NUP107 NUP133 NUP155 NUP160 NUP188 NUP205 NUP210 NUP214 NUP54 NUP93 NUP98 OAT OC90 OCIAD1 OCM OGDH OGFOD3 OGN OLA1 OLFML3 OPA1 OSBP OSBP2 OSBPL11 OSBPL1A OSTC OTOA OTOF OTOG OTOGL OTOL1 OTUB1 OXCT1 P3H1 P3H3 P3H4 P4HA1 P4HB PA2G4 PABPC1 PACSIN3 PADI1 PAFAH1B1 PAFAH1B2 PAICS PAIP1 PAK2 PALLD PAM16 PAPSS1 PARK7 PARP1 PARP3 PBRM1 PCBP2 PCCA PCCB PCDH1 PCSK5 PCYOX1 PCYOX1L PCYT2 PDCD10 PDCD6 PDCD6IP PDHA1 PDHB PDHX PDIA3 PDIA4 PDIA5 PDIA6 PDK1 PDK3 PDLIM5 PDP1 PDPR PDS5A PDS5B PDXDC1 PDXK PEBP1 PEF1 PES1 PFKL PFKP PFN2 PGAM1 PGAP1 PGD PGK1 PGM1 PGM2 PGM2L1 PGM3 PGRMC1 PGRMC2 PHB1 PHB2 PHKA1 PI4KA PICALM PIGG PIGK PIGS PIGT PIGU PIP4K2A PITPNA PITPNB PITRM1 PKM PKP2 PLAA PLBD2 PLCD1 PLIN2 PLIN5 PLOD1 PLOD2 PLP1 PLPP3 PLRG1 PLS1 PLS3 PLXDC2 PLXNA1 PLXNB2 PM20D1 PMM2 PMP2 PMPCA PMPCB PNKD PNN PODXL2 POF1B POFUT1 POGLUT2 POLDIP2 POLDIP3 POLR2B POMGNT2 PON1 POR PPA1 PPCS PPFIBP2 PPIA PPIB PPID PPIG PPIL1 PPIP5K1 PPL PPM1H PPP1CC PPP1R7 PPP2CA PPP2R2A PPP2R5E PPP6C PPP6R2 PPT1 PRDX1 PRDX3 PRDX4 PRDX6 PREB PRELP PREP PRKACB PRKAR1A PRKAR2A PRKCA PRKCD PRKCI PRP4K PRPF19 PRPF3 PRPF38A PRPF39 PRPF4 PRPF40A PRPF6 PRPF8 PRPS1L1 PRPSAP1 PRPSAP2 PRRC1 PSMA1 PSMA2 PSMA3 PSMA4 PSMA5 PSMA6 PSMA7 PSMB1 PSMB2 PSMB3 PSMC1 PSMC2 PSMC3 PSMC5 PSMC6 PSMD1 PSMD11 PSMD12 PSMD13 PSMD14 PSMD2 PSMD3 PSMD4 PSMD5 PSMD6 PSMD7 PSMF1 PSPC1 PTBP1 PTCD1 PTCD3 PTGES2 PTGR3 PTGS1 PTK2 PTK7 PTPA PTPN11 PTPN23 PTPRA PTPRE PTPRG PTPRK PTPRQ PTPRZ1 PTRH2 PTX3 PURA PXDN PXMP4 PYCR1 PYGB PYGL QKI QSOX2 RAB10 RAB11B RAB12 RAB14 RAB18 RAB1A RAB21 RAB22A RAB24 RAB27A RAB2A RAB34 RAB35 RAB3B RAB4A RAB5C RAB6A RAB7A RAB8B RAC1 RAC3 RACK1 RAE1 RALA RALBP1 RALY RAN RANGAP1 RAP1B RAP2C RARS1 RARS2 RBBP4 RBFOX2 RBM12B RBM14 RBM22 RBM25 RBM39 RBM4B RBM5 RBMS1 RBMX RCC1 RCC2 RCN1 RCN2 RDH12 RDH14 RECK REEP5 RELCH RER1 RETSAT RFTN2 RHOA RHOT1 RHOT2 RHPN2 RIDA RNH1 RNMT RNPS1 ROR2 RPA1 RPF2 RPL10 RPL10A RPL12 RPL13 RPL14 RPL15 RPL17 RPL18A RPL19 RPL21 RPL22 RPL22L1 RPL23 RPL23A RPL24 RPL26 RPL27 RPL27A RPL3 RPL30 RPL31 RPL35 RPL36 RPL37A RPL38 RPL4 RPL5 RPL6 RPL7 RPL7A RPL8 RPL9 RPLP0 RPLP1 RPLP2 RPN1 RPN2 RPRD1A RPRD1B RPS10 RPS11 RPS12 RPS13 RPS14 RPS15 RPS15A RPS16 RPS17 RPS2 RPS20 RPS21 RPS23 RPS24 RPS25 RPS26 RPS27A RPS28 RPS3 RPS3A RPS4X RPS6 RPS7 RPS8 RPSA RRAGC RRAS2 RRBP1 RSF1 RSU1 RTCA RTCB RTN1 RTN4 RTN4IP1 RUVBL1 RYR2 S100A11 SACM1L SAFB2 SAMM50 SAP18 SAR1A SARAF SARNP SCAMP1 SCAMP2 SCAMP3 SCARB2 SCCPDH SCFD1 SCO1 SCP2 SCP2D1 SCRIB SDCBP SDHA SDHB SDR16C5 SEC11A SEC13 SEC16A SEC22B SEC23A SEC23B SEC23IP SEC24A SEC24B SEC24C SEC31A SEC61A1 SEC61B SEC61G SEC63 SEH1L SEL1L SELENBP1 SEPHS1 SERBP1 SERPINB12 SERPINB6 SERPINF1 SERPINH1 SET SF3A1 SF3A2 SF3A3 SF3B1 SF3B3 SF3B4 SF3B6 SFPQ SFXN1 SFXN3 SGCD SGCE SGPL1 SH3GL1 SH3GLB2 SIN3A SIRT2 SIRT3 SIRT5 SKIC2 SKIC8 SLC12A2 SLC12A4 SLC16A7 SLC1A3 SLC1A4 SLC1A6 SLC25A1 SLC25A10 SLC25A12 SLC25A13 SLC25A15 SLC25A20 SLC25A22 SLC25A24 SLC25A25 SLC25A3 SLC25A6 SLC26A5 SLC27A1 SLC27A4 SLC2A1 SLC30A7 SLC30A9 SLC34A2 SLC35A3 SLC39A11 SLC44A1 SLC44A2 SLC44A5 SLC4A4 SLC5A3 SLC75A1 SLC7A14 SLC7A5 SLK SMARCA2 SMARCA5 SMARCB1 SMARCC1 SMARCD2 SMARCE1 SMC3 SMU1 SNAP23 SNAP25 SNRNP200 SNRNP40 SNRPA1 SNRPB SNRPD1 SNRPD3 SNRPE SNTB1 SNU13 SNW1 SNX1 SNX12 SNX27 SNX3 SNX4 SNX5 SNX6 SOAT1 SOD2 SORBS1 SORBS2 SORCS2 SORL1 SOX9 SPAG9 SPARC SPINT1 SPTAN1 SPTB SPTBN1 SPTLC1 SPTLC2 SQOR SREK1 SRGAP2 SRGAP3 SRI SRP54 SRP68 SRP72 SRPRA SRPRB SRRM1 SRSF1 SRSF10 SRSF11 SRSF2 SRSF3 SRSF6 SRSF7 SSBP1 SSR1 SSR3 SSRP1 STAG2 STAT3 STAT5A STAU1 STAU2 STIM1 STK26 STOML2 STRAP STRBP STRIP1 STRN3 STT3A STT3B STX12 STX16 STX18 STX2 STX6 STX7 STX8 STXBP1 STXBP3 SUB1 SUCLA2 SUCLG1 SUGT1 SULT1B1 SULT1E1 SUMF1 SUN1 SUN2 SUPT5H SUPT6H SURF4 SYN3 SYNCRIP SYNE1 SYNE2 SYNGR1 SYNJ2BP SYNM SYNPR TAF15 TAGLN2 TAOK1 TAPT1 TARDBP TARS1 TARS2 TARS3 TBC1D9B TBCD TBL2 TCERG1 TCIRG1 TCP1 TECTA TECTB TES TFAM TFRC TGM2 THOC2 THRAP3 THY1 TIAL1 TIMM13 TIMM23 TIMM44 TIMM50 TIMM8A TJP1 TJP2 TKT TLN1 TLN2 TM9SF2 TM9SF3 TM9SF4 TMCC3 TMCO1 TMED10 TMED2 TMED3 TMED4 TMED5 TMED7 TMEM11 TMEM120A TMEM165 TMEM214 TMEM245 TMEM258 TMEM33 TMEM35A TMEM38B TMEM43 TMEM87A TMOD3 TMPO TMT1A TMTC3 TMTC4 TMX2 TMX3 TMX4 TNMD TNPO1 TOLLIP TOM1 TOM1L2 TOMM22 TOMM70 TOP1 TOP2B TOR1AIP1 TPBG TPD52 TPD52L2 TPI1 TPP2 TPR TRA2A TRA2B TRAM1 TRAP1 TRAPPC11 TRAPPC12 TRAPPC3 TRIP12 TRMT10C TRRAP TSG101 TSLIG3B TSN TSPAN13 TSPAN3 TSPAN6 TSPO TST TTC17 TTC38 TTLL12 TTN TTYH3 TUBA4A TUBB4B TUBG2 TUBGCP3 TUSC3 TWF2 TXNDC5 TXNL1 TXNRD3 U2AF1 U2SURP UAP1L1 UBA5 UBA6 UBA7 UBE2D3 UBE2H UBE2K UBE2M UBE2N UBE2O UBE4A UBR4 UBTF UBXN4 UCHL5 UFL1 UFSP2 UGDH UGGT1 UGGT2 UGP2 UGT8 UHRF2 UMPS UPF1 UPF2 UQCC2 UQCR10 UQCR11 UQCRC1 UQCRC2 UQCRFS1 UQCRH UQCRQ USO1 USP10 USP4 USP5 USP7 USP9X UTRN UVRAG UXS1 VAC14 VAMP3 VAMP7 VAPA VAPB VAT1 VCAN VCL VCP VDAC1 VDAC2 VDAC3 VIRMA VKORC1L1 VPS13C VPS13D VPS18 VPS26A VPS26C VPS29 VPS35 VPS45 VPS4B VRK1 VRK3 VSNL1 VTA1 VTI1B VWA8 VWF WARS1 WARS2 WASF2 WASHC4 WASHC5 WBP4 WDFY1 WDR1 WDR11 WDR18 WDR26 WDR5B WDR7 WFS1 WNK2 XIRP2 XPO1 XPO7 XRN2 YBX1 YES1 YKT6 YME1L1 YTHDF3 YWHAQ ZBTB20 ZC3H18 ZC3HAV1 ZMPSTE24 ZNF326 ZPLD1

Column: elife-18312-fig3-data1.xls-Data-Unnamed_2
Caption: are deposited at ProteomeXchange with the identifier PXD004221, and the analysis is tabulated in **Figure 3—source data 1**  Analysis of the shotgun proteomics experiments characterizing the protein composition of the 138-1 anti-MYO7A immunoaffinity purification from the chick inner ear.DOI: http://dx.doi.org/10.7554/eLife.18312.012
Genes (1569): A2ML1 AAAS ABCA10 ABCA13 ABCA2 ABCA5 ABCB10 ABCB6 ABCB7 ABCD3 ABHD12 ABHD12B ACAA1 ACAA2 ACAD11 ACAD9 ACADL ACADSB ACAT1 ACBD3 ACBD5 ACE ACO2 ACOT9 ACOX1 ACOX2 ACSL1 ACSL3 ACSL4 ACTL6A ACTN4 ACTR1A ACTR2 ADAM10 ADAM9 ADD1 ADD3 ADGRL3 ADGRV1 ADPGK AFDN AFG3L2 AGK AGPAT3 AGPAT4 AGPAT5 AGPS AGR2 AGR3 AGRN AHCY AHNAK AHNAK2 AIF1L AIFM1 AK2 AKR1A1 AKR1B1 AKR1E2 AKR7A2 ALB ALCAM ALDH1A1 ALDH1A3 ALDH2 ALDH3A1 ALDH3B1 ALDH4A1 ALDH5A1 ALDH6A1 ALDH7A1 ALDH9A1 ALDOC ALG1 ALG10 ALG3 ALG5 ALG6 ALG9 ALPL AMY1A ANK1 ANK2 ANK3 ANKH ANKRD24 ANKRD46 ANO10 ANO5 ANP32A ANP32E ANPEP ANTXR1 ANXA1 ANXA11 ANXA2 ANXA4 ANXA5 ANXA6 ANXA7 ANXA8 AP2A2 AP2M1 AP3D1 AP3M1 AP3M2 AP3S1 APLP2 APMAP APOA1 APOO APOOL AQR ARCN1 ARFIP1 ARHGAP42 ARHGDIA ARL1 ARL6IP1 ARL6IP5 ARL8A ARL8B ARMC1 ARPC3 ARPC4 ARPC5 ARSL ARVCF ASAH1 ASPH ATAD1 ATAD3A ATL1 ATP12A ATP13A1 ATP1A1 ATP1B1 ATP1B3 ATP1B4 ATP2C1 ATP2C2 ATP5F1A ATP5F1B ATP5F1C ATP5F1D ATP5ME ATP5MG ATP5MK ATP5PB ATP5PD ATP5PF ATP5PO ATP6AP1 ATP6AP2 ATP6V0A1 ATP6V0C ATP6V1B2 ATP6V1D ATP6V1E1 ATP6V1G1 ATP8B1 ATRX AUP1 AVIL B3GALT6 B4GALT4 BASP1 BCAP29 BCAP31 BCAS1 BCAS2 BCKDHB BCL2L13 BCLAF1 BCS1L BDH1 BNIP1 BPNT2 BRD3 BRI3BP BSG BSND BTF3L4 C1GALT1 C1GALT1C1 C1QBP C2CD5 CA9 CACNA1H CACNA2D1 CACNA2D2 CADM1 CADM2 CADM3 CALB1 CALB2 CALD1 CALML4 CALR CAMLG CANT1 CANX CAP1 CAPN11 CAPN5 CAPZA1 CAPZA2 CASK CAT CBR1 CBX3 CCDC47 CCDC51 CCDC90B CCPG1 CCT2 CCT3 CCT4 CCT5 CCT6A CCT7 CCT8 CD109 CD151 CD47 CD81 CD9 CD99 CDC40 CDC50A CDC5L CDH11 CDH13 CDH2 CDH3 CDH4 CDH7 CDK5RAP3 CDS1 CDS2 CEBPZ CELSR1 CERS2 CERS4 CERS5 CGN CGNL1 CHCHD2 CHCHD3 CHCHD6 CHERP CHID1 CHMP4B CHMP5 CHP1 CHPF CHPF2 CHPT1 CHST14 CHST5 CHTOP CIB1 CIRBP CIRSR CISD1 CISD2 CKAP4 CKB CKMT1A CLCA2 CLCC1 CLCNKA CLDN1 CLDN3 CLINT1 CLN6 CLPTM1L CLTA CLTB CMTM7 CNMD CNP CNPY3 CNTN1 CNTNAP1 CNTRL COCH COL11A1 COL14A1 COL15A1 COL18A1 COL1A2 COL2A1 COL4A1 COL5A1 COL6A2 COL6A3 COL6A5 COL8A2 COLEC12 COMMD10 COMT COMTD1 COPA COPB1 COPB2 COPE COPG1 COPG2 COQ3 COQ4 COQ6 COQ9 CORO2B COX15 COX20 COX4I1 COX5A COX6A1 COX6C COX7A2 COX7A2L COX7B COX7C COXFA4 CPD CPM CPT1A CPT2 CRELD1 CRELD2 CRTAP CS CSGALNACT2 CSNK2A1 CSNK2A2 CSRP2 CST3 CTNNA1 CTNNA2 CTNNA3 CTNNB1 CTNND1 CTSA CTSB CTSD CUX1 CXADR CYB5A CYB5B CYB5R2 CYB5R3 CYFIP1 CYP20A1 CYP27A1 CYP2D6 CYP46A1 CYP51A1 CYP7B1 DAD1 DAG1 DAP3 DARS2 DBT DCN DCTN2 DCTN3 DDB1 DDOST DDRGK1 DDX1 DDX23 DDX3X DECR1 DEGS1 DEK DERL1 DERL2 DHRS7 DHRS7B DHX15 DKC1 DLAT DLD DLST DMD DNAH8 DNAJA2 DNAJA3 DNAJA4 DNAJB11 DNAJB12 DNAJB4 DNAJC10 DNAJC11 DNAJC13 DNAJC3 DNAJC5 DNAJC5B DNAJC9 DNER DNM1L DPAGT1 DPM1 DPP4 DPY19L3 DPYSL2 DPYSL3 DRP2 DSG2 DSP DSTN DTNA DUSP15 DYNC1H1 DYNC1I2 ECHS1 ECI1 ECI2 EEF1B2 EEF2 EFTUD2 EHD3 EIF3A EIF3B EIF3D EIF3E EIF3F EIF3H EIF3I EIF3K EIF3L EIF3M EIF4A2 EIF4A3 EIF5B ELAPOR1 ELMOD2 ELOC EMC1 EMC2 EMC6 EMC7 EMC8 EMILIN3 ENDOD1 ENO1 ENO2 ENPP4 ENPP6 ENTPD5 ENTPD8 ENY2 EPB41L2 EPB41L3 EPB41L5 EPCAM EPHX1 EPHX2 EPRS1 EPX EPYC ERGIC1 ERGIC2 ERH ERLEC1 ERLIN1 ERLIN2 ERMP1 ERP29 ERP44 ESPN ETFA ETFDH ETHE1 F2 FAAH FAAH2 FADS1 FADS2 FAF2 FAM120A FAM162A FAM177A1 FAM20B FAM234A FAM234B FAM3C FAP FARP1 FBLN5 FBN1 FER1L6 FGB FH FHIP1A FKBP10 FKBP7 FKBP8 FLNB FLOT2 FMNL2 FN1 FNDC3A FOLH1 FSCN1 FSCN2 FUNDC2 FUT8 FXYD6 FYTTD1 G3BP1 GAA GADL1 GALC GALNT1 GALNT10 GALNT11 GALNT3 GALNT6 GALNT7 GAPDH GBF1 GCAT GDAP1 GDE1 GDI2 GDPD1 GET3 GGT5 GGT7 GHITM GIPC3 GJA1 GJB2 GJB6 GLB1 GLB1L2 GLDN GLG1 GLT8D1 GLUD1 GLUL GLYR1 GNA11 GNA13 GNAO1 GNAQ GNAS GNB1 GNB4 GNG10 GNG2 GOLGA2 GOLGA5 GOLGB1 GOLIM4 GOLM1 GOLM2 GOPC GORASP1 GORASP2 GOSR1 GOSR2 GOT1 GOT2 GPD2 GPHRA GPI GPX1 GPX2 GPX7 GRAMD4 GRB2 GREB1L GRIN2B GRXCR1 GSN GSTA1 GSTA4 GSTK1 H1-0 H1-5 HACD3 HACL2 HADH HADHA HCCS HDAC11 HDGFL3 HDLBP HEBP2 HEPH HERPUD1 HEXA HGSNAT HHATL HIBADH HID1 HIGD1A HINT3 HK2 HM13 HMGB1 HMGB2 HMGB3 HMGCL HMGCS1 HMOX2 HNRNPA1 HNRNPA2B1 HNRNPA3 HNRNPAB HNRNPD HNRNPDL HNRNPF HNRNPH3 HNRNPK HNRNPM HNRNPR HNRNPU HP1BP3 HS2ST1 HSD11B1 HSD17B10 HSD17B11 HSD17B12 HSD17B7 HSDL1 HSDL2 HSP90AA1 HSP90AB1 HSP90B1 HSPA4 HSPA5 HSPA9 HSPB1 HSPD1 HSPE1 HTRA1 HTRA2 HVCN1 HYOU1 IARS2 IDH1 IDH2 IDH3A IDH3B IFITM5 IGF2R IKBIP ILF2 IMMT INA IQGAP1 IQGAP2 IQSEC1 ITFG1 ITGA1 ITGA11 ITGA2 ITGA6 ITGA8 ITGAV ITGB1 ITGB3 ITGB4 ITGB5 ITM2A ITPR1 JAM3 JMJD7 JTB JUP KATNAL2 KCNIP4 KCNJ16 KCNQ1 KDM5B KDSR KIAA0319 KIAA0319L KIAA2013 KIF1A KIRREL1 KLHL20 KPNB1 KRT18 KRT78 KTN1 L2HGDH LAMA1 LAMA2 LAMA4 LAMB1 LAMB2 LAMC1 LAMP1 LAMP2 LAMTOR1 LAMTOR3 LARGE2 LBR LCLAT1 LCMT1 LDHA LDHB LECT2 LEMD2 LETM1 LGALS1 LGALS3 LIG3 LIMA1 LLGL2 LMAN1 LMAN2 LMAN2L LMBRD1 LMF1 LMF2 LMNA LMNB1 LMNB2 LMO7 LMTK2 LNPEP LNPK LPCAT1 LPCAT2 LPGAT1 LRBA LRP1 LRP2 LRPAP1 LRRC1 LRRC15 LRRC59 LRRC7 LRRC8A LRRC8C LRWD1 LSAMP LSS LTF LVRN LYPLA1 LYZ M6PR MACF1 MACO1 MACROH2A2 MAGOH MAGT1 MAL2 MAN1B1 MAN2A1 MAN2A2 MANEA MANF MAOA MAP1A MAPRE1 MATN4 MATR3 MBOAT2 MBP MCAM MCC MCOLN1 MCU MDH1 MDH2 MEIOB MESD MEST MFAP1 MFN2 MFSD6 MGRN1 MGST1 MGST3 MIA2 MIA3 MICOS10 MICU1 MICU3 MIF MIGA2 MLEC MME MMGT1 MND1 MPC2 MPRIP MPST MPZ MPZL1 MPZL2 MRC2 MRPL13 MRPL37 MRPL39 MRPL40 MRPL44 MRPL46 MRPL55 MRPS10 MRPS15 MRPS17 MRPS22 MRPS23 MRPS25 MRPS26 MRPS33 MRPS35 MRPS9 MRTFB MSANTD4 MSH3 MT-ATP6 MT-ATP8 MT-CO1 MT-CO2 MT-ND1 MT-ND4 MT-ND4L MT-ND5 MTA1 MTCH2 MTDH MTMR7 MTSS1 MTX2 MUC13 MVP MXRA7 MYL4 MYL9 MYO15A MYO18A MYO1C MYO1D MYO3A MYO3B MYO6 MYO7A MYO7B NAALADL2 NACA NAP1L1 NAPB NAXD NCAM1 NCEH1 NCKAP1 NCLN NCSTN NDC1 NDRG1 NDRG3 NDUFA1 NDUFA10 NDUFA12 NDUFA13 NDUFA2 NDUFA5 NDUFA7 NDUFA8 NDUFA9 NDUFAB1 NDUFB10 NDUFB3 NDUFB4 NDUFB5 NDUFB6 NDUFB8 NDUFB9 NDUFC2 NDUFS1 NDUFS2 NDUFS3 NDUFS4 NDUFS5 NDUFS6 NDUFS7 NDUFS8 NDUFV1 NDUFV2 NDUFV3 NECTIN1 NECTIN3 NEGR1 NELL1 NEO1 NEXN NFASC NFS1 NGFR NHERF2 NIBAN1 NID1 NID2 NIPSNAP2 NLN NLRX1 NMNAT1 NMRAL1 NNT NOMO1 NONO NOP2 NOP56 NOP58 NPC1 NPM1 NPTN NRCAM NSDHL NSF NT5DC2 NUCB2 NUCLEOLIN NUDC NUDT16L1 NUMA1 NUP133 NUP155 NUP210 NUP62 NUP93 OAT OC90 OCIAD1 OCLN OCM OGFOD3 OPA1 OSTC OTOA OTOF OTOG OTOGL OTOL1 OTULINL OXCT1 P3H1 P3H3 P3H4 P4HA1 P4HB PA2G4 PABPC1 PABPC4 PACC1 PADI1 PALS1 PAM16 PARD3 PARK7 PARP1 PCCA PCCB PCK2 PCSK5 PCYOX1 PCYOX1L PDCD10 PDCD6 PDCD6IP PDHA1 PDHB PDHX PDIA3 PDIA4 PDIA5 PDIA6 PDS5B PDZD7 PEBP1 PES1 PEX11G PEX14 PEX16 PFKL PFKP PFN2 PGAM1 PGAP1 PGK1 PGM1 PGRMC1 PGRMC2 PHB1 PHB2 PIGG PIGK PIGS PIGT PIGU PIP4P2 PITRM1 PLA2R1 PLBD2 PLCD1 PLEKHA5 PLEKHA7 PLIN5 PLOD1 PLOD2 PLP1 PLPP3 PLRG1 PLS1 PLSCR1 PLXDC2 PLXNB2 PM20D1 PMP2 PNKD PNN PNPLA6 PNPLA8 PNPT1 POGLUT2 POMGNT2 POMK PON1 POPDC3 POR PPIA PPIB PPIG PPIL1 PPL PPM1L PPP1CB PRDX1 PRDX3 PRDX4 PRDX6 PREB PRKACB PRKCD PRKD1 PROM1 PRP4K PRPF19 PRPF39 PRPF40A PRPF8 PSAP PSCA PSEN1 PSMA5 PSMA7 PSMB3 PSMD1 PSMD11 PSMD12 PSMD14 PSMD2 PSMD3 PSMD4 PSMD6 PSMD7 PTBP1 PTCD1 PTCD3 PTCHD3 PTGES PTGES2 PTGFRN PTK7 PTPN14 PTPN2 PTPRA PTPRK PTPRQ PTRH2 PTTG1IP PURA PXDN PYCR1 QKI QSOX1 QSOX2 R3HDM1 RAB10 RAB14 RAB18 RAB1A RAB21 RAB27A RAB2A RAB34 RAB4A RAB5B RAB7A RAB8A RABL3 RAC1 RAC3 RACK1 RAD21 RAN RBM25 RBM39 RBM4B RBMX RCC2 RCN1 RCN2 RDH12 RECK REEP5 RER1 RETSAT RHOT1 RHOT2 RIDA RMDN3 RNF121 RNPS1 RP2 RPGRIP1L RPL10 RPL10A RPL12 RPL13 RPL14 RPL15 RPL17 RPL18A RPL19 RPL21 RPL22 RPL23 RPL23A RPL24 RPL26 RPL27 RPL27A RPL30 RPL31 RPL32 RPL34 RPL35 RPL35A RPL36 RPL37A RPL38 RPL39 RPL4 RPL5 RPL7 RPL7A RPL8 RPL9 RPLP0 RPLP1 RPLP2 RPN1 RPN2 RPRD1B RPS10 RPS11 RPS12 RPS13 RPS14 RPS15 RPS15A RPS16 RPS17 RPS2 RPS20 RPS21 RPS23 RPS24 RPS25 RPS26 RPS28 RPS3 RPS3A RPS4X RPS6 RPS7 RPS8 RPSA RRAS2 RRBP1 RSF1 RTCB RTN1 RTN4 RUVBL1 S100A11 SACM1L SAMM50 SAP18 SARAF SCAMP1 SCAMP2 SCAMP3 SCARA3 SCARB2 SCCPDH SCD SCFD1 SCNN1D SCO1 SCP2D1 SCRIB SDCBP SDF2 SDF2L1 SDF4 SDHA SDHB SDHC SDK1 SDR16C5 SDR9C7 SEC11A SEC13 SEC22A SEC22B SEC24C SEC61A1 SEC61B SEC61G SEC62 SEC63 SEH1L SEL1L SELENBP1 SELENOI SELENOK SELENON SELENOS SELENOT SERHL2 SERINC3 SERPINH1 SET SF3A3 SF3B1 SF3B3 SF3B4 SF3B6 SFPQ SFXN1 SFXN2 SFXN3 SFXN4 SFXN5 SGCB SGCD SGPL1 SIRT2 SKIC2 SKIC8 SLC12A4 SLC12A5 SLC12A7 SLC16A7 SLC1A4 SLC20A2 SLC22A23 SLC25A1 SLC25A10 SLC25A12 SLC25A13 SLC25A15 SLC25A20 SLC25A22 SLC25A24 SLC25A25 SLC25A3 SLC25A39 SLC26A1 SLC27A1 SLC27A4 SLC2A1 SLC2A14 SLC30A5 SLC30A6 SLC30A7 SLC30A9 SLC33A1 SLC34A2 SLC35B2 SLC35E1 SLC38A10 SLC39A11 SLC39A9 SLC44A1 SLC44A2 SLC44A5 SLC4A4 SLC60A2 SLC6A9 SLC7A10 SLC9A9 SLC9D1 SLMAP SMARCA2 SMARCC1 SMARCE1 SMC3 SMPD2 SMPD4 SMPDL3B SMU1 SNAP23 SNAP25 SNAP29 SNRNP200 SNRNP40 SNRPB SNRPD3 SNRPE SNTB1 SNU13 SNW1 SNX27 SOD2 SORBS1 SORBS2 SORCS2 SORL1 SPARC SPCS1 SPCS2 SPCS3 SPINT1 SPRYD7 SPTAN1 SPTBN1 SPTLC1 SPTLC2 SRCIN1 SRD5A3 SRI SRP72 SRPRA SRPRB SRRM1 SRSF1 SRSF10 SRSF2 SRSF3 SRSF7 SSBP1 SSR1 SSR3 SSRP1 ST14 ST6GAL1 ST6GALNAC2 STAB2 STAT3 STAU1 STAU2 STIM1 STOM STOML2 STRA6 STRBP STT3A STT3B STX12 STX16 STX18 STX1A STX2 STX6 STX7 STX8 STXBP1 STXBP3 SUB1 SUCLA2 SUCLG1 SULT1B1 SUN1 SUN2 SUPT5H SURF1 SURF4 SYNE1 SYNE2 SYNGR1 SYNGR3 SYNJ2BP SYNPR TAGLN2 TAPBPL TAPT1 TARDBP TBL2 TCIRG1 TCP1 TECTA TECTB TERT TEX264 TFAM TFRC TGFBR2 THRAP3 THY1 TIMM10 TIMM13 TIMM21 TIMM23 TIMM50 TIMM8A TIMMDC1 TJAP1 TJP1 TJP2 TKT TLCD1 TM2D3 TM9SF2 TM9SF3 TM9SF4 TMCC2 TMCO1 TMED10 TMED2 TMED3 TMED4 TMED5 TMED7 TMEM101 TMEM11 TMEM115 TMEM120A TMEM126A TMEM161A TMEM209 TMEM222 TMEM245 TMEM259 TMEM33 TMEM35A TMEM38A TMEM38B TMEM43 TMEM65 TMEM67 TMEM87A TMEM9B TMOD3 TMPO TMT1A TMTC3 TMTC4 TMX2 TMX3 TMX4 TNC TNMD TNS3 TOLLIP TOM1 TOM1L2 TOMM22 TOMM40L TOMM70 TOP1 TOP3B TOR1A TOR1AIP1 TOR1AIP2 TP53I11 TPBG TPD52L2 TPI1 TPP1 TPR TPST2 TRA2A TRA2B TRAM1 TRAPPC3 TRMT10C TSG101 TSNARE1 TSPAN13 TSPAN3 TSPO TST TVP23B TWF2 TXNDC12 TXNDC15 TXNDC5 UBE2H UBE2J1 UBE2N UBE2O UBE4A UBTF UBXN4 UFL1 UFSP2 UGGT1 UGGT2 UGT8 UQCC2 UQCR10 UQCRC1 UQCRC2 UQCRFS1 UQCRH UQCRQ USH1C USO1 USP7 USP9X UTRN UVRAG UXS1 VAMP1 VAMP3 VAMP4 VAMP7 VANGL2 VAPA VAT1 VCL VCP VDAC1 VDAC2 VDAC3 VIRMA VKORC1L1 VMA12 VMP1 VPS26A VPS26B VPS29 VPS35 VTI1B WDFY1 WDR18 WDR83OS WFS1 WHRN XIRP2 XPNPEP3 YBX1 YIPF1 YKT6 YTHDF3 YWHAE ZBTB20 ZC3H18 ZEB2 ZMPSTE24 ZNF185 ZNF326 ZNF384 ZNF518B ZNF532 ZPLD1
